Source: Rummagene, which extracts columns of genes from supplementary tables. Genes are given as human symbols even where the study used another organism, and not in the table's order.

Genes (6): ABCA4, AP5B1, BBS1, CDHR1, CNGB3, USH2A
Column: mmc2.xlsx-Table_S3-Table_S3_Allele_frequencies_of_AP5B1_NM_138368_5_c_2354T_C_and_other_frequent_autosomal_recessive_IRD-associated_variants

Paper: PMC13524567
